Paper: PMC12518468
Gene lists read by software from the paper's tables and supplementary files (Rummagene). Names were converted to human gene symbols, whatever the organism studied; row order is not kept.

Column: 395_2025_Article_1125.nxml-Table_2-Gene_name
Genes (80): ABLIM2, ADH5, AGT, AP2A1, APOOL, C3, C4A, C4B, C4BPA, CAST, CAVIN4, CFHR1, CLIC4, CLIC5, COBL, COX7A2L, CP, CRYM, CYB5R1, DDX6, DLD, DYNC1H1, EEF1A2, EEF1B2, EHD2, EIF1B, EIF3B, EIF3D, EIF3H, ELOB, ERLIN2, FNTA, GNG11, GSTM3, H1-2, HDHD2, HNRNPD, HNRNPR, HOOK3, HRG, HUWE1, IARS2, ISOC1, ITIH4, KTN1, LACTB, LDHD, LMOD2, MYL2, NCEH1, NEK7, NLRX1, OGDH, PDHX, PLAA, PRDX4, PRMT5, PSMD1, PSME2, PTGFRN, RAB10, RANBP1, RHOT2, RO60, RPL4, SEPTIN9, SERPINF2, SET, SFPQ, SH3BGR, SLIRP, SMTN, SPTB, SRL, STOM, SUOX, TIMM44, TMED10, TNNI1, UBA1

Column: 395_2025_Article_1125.nxml-Table_3-Gene_name
Genes (88): ABCF1, ABLIM1, ADSL, AHNAK, AHSG, ARVCF, ATP1A3, BAZ1B, BCL2L13, C1orf21, CAMK2D, CASC3, CD2AP, CETN2, CMYA5, CTTN, DDX24, DIS3L2, DPYSL3, GIT1, GPATCH8, GYG1, INTS12, IRF2BP2, IRF2BPL, ITGA5, KCNJ8, KLC2, LARP1, LARP7, LIMA1, LMNA, MAOA, MAP3K3, MAP7D1, MAST4, MPHOSPH8, MYBPC3, MYH7, MYO9B, NDRG1, NDRG2, NDRG3, PALLD, PARN, PDHA1, PDS5A, PECAM1, PFKP, PHF2, PKP2, PML, PPP1R12A, PRKAR1A, PSIP1, RALGAPA1, RBBP6, RCSD1, RIF1, RRAS2, SAFB2, SEPTIN9, SLC1A3, SLC25A46, SP100, SPAG9, SPEG, SPHKAP, SPTBN1, SRRM1, SRRM2, STAT3, TACC2, TBC1D5, TCOF1, TFIP11, TMOD3, TMSB4X, TNNI1, TNS1, TPPP, TTN, UBAP2L, VIM, VPS4B, YIF1A, YWHAG, ZC3H18
